Paper: PMC9963600
Source: Rummagene, which extracts columns of genes from supplementary tables. Genes are given as human symbols even where the study used another organism, and not in the table's order.

Column: ijms-24-03508.nxml--Name
Caption: in oocytes cultured on the gel culture system (The top 20 are shown in **Table 5**)  Upstream regulator of DEGs in oocytes cultured on gel culture systemsRegulatorMYCMYCNbeta-estradioltorin1LhTP53LARP1APPCTNNB1TGFB1MAPTRICTORESR1ST1926tretinoinacylineESR2MLXIPLdihydrotestosteronedecitabine
Genes (16): DNMT3A, TGFBI, ITGAV, MECR, DNMT1, TGFB1, DNMT3B, GDF9, TET1, TET3, CPT1A, FADS2, TET2, CYP19A1, ITGB3, SCD

Column: ijms-24-03508.nxml--Upstream
Genes (12): MYC, ESR1, MAPT, ESR2, TGFB1, TP53, RICTOR, LARP1, MYCN, APP, MLXIPL, CTNNB1
